Paper: PMC12328875
Source: Rummagene, which extracts columns of genes from supplementary tables. Genes are given as human symbols even where the study used another organism, and not in the table's order.

Column: 262_2025_4131_MOESM1_ESM.docx-0-Oncogene
Genes (63): MAP2K2 BIRC6 LEPROTL1 SMARCA4 PTPRT RBM10 MYCL DROSHA ERBB2 BAP1 EZR GRIN2A SIRPA EPHA3 HIF1A KEAP1 TPM3 NOTCH1 FGFR2 SLC34A2 CCDC6 NKX2-1 RAD21 TP63 ROS1 ERBB4 RB1 LRIG3 TP53 RFWD3 TFG BRAF PTPN13 HIP1 CD74 KRAS CSMD3 AKT1 PTPRD USP44 GPC5 NRG1 NFE2L2 RET DDR2 CUL3 PIK3CB KIF5B CPEB3 ARAF EML4 MAP2K1 EED EGFR STK11 KDR SDC4 MB21D2 N4BP2 TPR ZNF479 SOX2 STRN
